Gene lists read by software from the paper's tables and supplementary files (Rummagene). Names were converted to human gene symbols, whatever the organism studied; row order is not kept.

Genes (102): ABCE1 ARF3 DVL1 EEF1A1 EIF2S3 EIF4A1 ELOC GPR155 NR2F1 NR2F2 NR2F6 NR3C2 NR4A1 NR4A2 NR4A3 NR5A1 NR5A2 NR6A1 NUP98 NXF1 NXT1 PABPC1 PCMT1 PDZD2 PGR PIKFYVE PLEK PLEK2 PLK1 PPARA PPARD PPARG PPIE PPP1CA PPWD1 PREX1 PREX2 PRICKLE4 PUF60 RAB5A RALA RAN RANBP1 RANBP2 RAPGEF3 RAPGEF4 RARA RARB RARG RBM17 RGS11 RGS6 RGS7 RGS9 RORA RORB RORC RPA2 RXRA RXRB S100A11 SFN SHC1 SIAH2 SNRPA SNRPA1 SNRPD3 SPAG1 SPRED1 SPRED2 SPRED3 STAM STAM2 SUB1 TCEA2 THRA THRB TLN1 TLN2 TOM1 TOM1L1 TOM1L2 TRIP6 TSG101 TXN U2AF2 UBA2 UBE2D2 UBE2V2 UBR5 UEVLD UQCRB VASP VCP VDR WAS WASL YWHAB YWHAE YWHAG YWHAQ YWHAZ
Column: 12859_2016_1001_MOESM3_ESM.xls-Additional_file_3-Additional_file_3_A_list_of_domains_that_are_tested_for_expression_and_purification

Genes (102): ABLIM1 AKT1 ALDOA AP2M1 AR ARFGEF2 ARPC1A ARPC3 ARPC5 ATP5F1C CAPN2 CBX1 CBX3 CBX5 CCNE2 CD2BP2 CKS1B CTDSP2 DEPDC1 DEPDC1B DEPDC4 DEPDC5 DEPDC7 DEPTOR DNAJB1 DOK1 DOK2 DOK3 DOK4 DOK5 DOK6 DOK7 DVL1 DVL2 DVL3 ECH1 EEF1A1 EEF1A2 EGFR EIF2S1 ENAH EPHB4 ESR1 ESR2 ESRRA ESRRB ESRRG EVL F11R FKBP3 FRS2 FRS3 GGA1 GGA2 GGA3 GIGYF1 GIGYF2 GNA11 GNA12 GNA13 GNA14 GNA15 GNAI2 GNAL GNAQ GNAS GNAT1 GNAT2 GNAT3 GNAZ GNB1 HGS HNF4A HNF4G HOMER1 HOMER2 HOMER3 HSPA8 HSPA9 IL16 IRS1 IRS2 IRS4 KARS1 KPNA2 LASP1 LRP5 MIA MYL6 NCBP2 NFKBIA NR0B1 NR0B2 NR1D1 NR1D2 NR1H2 NR1H3 NR1I3 NR2C1 NR2C2 NR2E1 NR2E3
Column: 12859_2016_1001_MOESM3_ESM.xls-Additional_file_3-Unnamed_5

Paper: PMC4818438
